Paper: PMC8783520
Source: Rummagene, which extracts columns of genes from supplementary tables. Genes are given as human symbols even where the study used another organism, and not in the table's order.

Column: 12967_2022_Article_3245.nxml--Unnamed_1
Caption: progression of cancers. Next, the alteration of RBP expression in OC is summarized (Table **1**)  Experimental evidence of altered RBPs in OCMechanismIGF2BP1/IMP1mRNA stability, mRNA translationLARP1Lin28AmRNA translationhnRNPA2B1HuRYB1YTHDF1SFPQFOXC2ESRP1RBM3CELF2PCBP1PTBCcdc124YBX1/YB1DDX3XPAI-RBP1SORBS2QKI5
Genes (13): PTBP1, ESRP1, FOXC2, CELF2, RBM3, YBX1, SFPQ, YTHDF1, SERBP1, DDX3X, LARP1, PCBP1, SORBS2
